Paper: PMC10652639
Gene lists read by software from the paper's tables and supplementary files (Rummagene). Names were converted to human gene symbols, whatever the organism studied; row order is not kept.

Column: 13046_2023_2889_MOESM2_ESM.xlsx-Downregulated_in_Both_MB24_MB52-Unnamed_0; 13046_2023_2889_MOESM2_ESM.xlsx-Downregulated_in_Both_MB24_MB52-genesymbol; 13046_2023_2889_MOESM2_ESM.xlsx-Downregulated_in_Both_MB24_MB52-symbol
Caption: Only 5**3**  Additional file 2: Supplementary Table 3. Differentially expressed genes after CBL0137 treatment in MB52 and MB24 mesothelioma cell lines by RNA seq
Genes (312): ABCG1, ABO, ACAN, ACKR5, ADAM32, ADAMTS14, ADAMTS15, ADGRA1, ADGRD1, ADRA2B, AMY2B, ANKRD35, APOLD1, AR, ARHGAP28, ARK2C, ASCL5, ATAD3C, BACH2, BCL3, BDKRB2, BEND5, BHMT, BIRC7, BMF, BUB1B, C10orf143, C11orf71, C17orf113, C1GALT1C1L, C1QL1, C6orf141, CA11, CACNA1I, CACNG6, CALHM3, CARMIL3, CCDC102B, CCDC152, CCDC187, CCDC190, CCDC194, CCDC74B, CCKBR, CCL25, CCL28, CCM2L, CCN5, CCNA2, CD226, CD247, CDC25C, CDC50B, CDH17, CDH22, CDHR2, CDHR4, CDON, CEACAM6, CEBPD, CEP70, CERS3, CHAD, CHP2, CHRDL1, CHRDL2, CLCNKB, CLEC2L, CLEC3B, CLEC4F, CLSTN2, CLUL1, COCH, COL23A1, COL8A2, COLEC12, COX6B2, CPA1, CPA4, CPZ, CRHR1, CYP26A1, CYP26C1, CYP4F12, CYP4F22, DDIT4, DDO, DEGS2, DEPDC1B, DIO2, DLGAP5, DLX3, DMGDH, DNAJB13, ECRG4, EDIL3, EDN2, EMID1, EPHA10, ESRP1, ESYT3, EXD1, FADS2, FAM194C, FBN3, FGF18, FGF8, FKBP7, FLT3, FOLR1, FOXN1, FOXO6, FOXS1, GFRA3, GJA4, GJB2, GLB1L2, GLI1, GLP1R, GNMT, GOLGA6L7, GOLGA8T, GPC6, GPR20, GRID2IP, GRIK4, GUCA1B, H1-1, H1-5, H2AC13, H2AC16, H2AC4, H2BC10, H2BC13, H2BC3, H2BC4, H2BC7, H3C10, H3C11, H3C12, H4C1, HAPLN1, HK3, HMX2, HOGA1, HPSE, HRH2, HTR1D, HTR3A, HTR6, IDH1, IL20RB, INHBE, ITGB8, IZUMO1, KCNH1, KCNK5, KCNQ4, KCNT1, KCNT2, KEL, KIF15, KIF20A, KLF9, KLHDC7B, KLHL4, KLK1, KLK13, KLK5, KRT16, KRT5, LARGE2, LCK, LCN2, LIPI, LPCAT2, LRRN4CL, LY6D, MDH1B, MEST, MGAM2, MILR1, MLXIPL, MOXD1, MT1F, MXD3, NCOA7, NMU, NNMT, NOD2, NPC1L1, NPSR1, NPTX2, NR1I2, NRTN, NTN5, NUPR1, NXPH2, OIT3, OLFML2A, OPN3, OPN4, OTOF, OVOL2, OXT, P2RX6, PABPC5, PAPPA2, PATE1, PATE2, PAX7, PBX1, PDE9A, PDGFRL, PELI2, PIEZO2, PIF1, PIGZ, PIM1, PKIB, PLAC9, PLGLB1, PLXDC2, PPL, PRKN, PRSS16, PRSS38, PSRC1, PTGIS, PTGS1, PTN, PVALEF, RARRES2, RASAL1, RASGEF1C, RASGRP2, RDM1, RGS6, RHCG, RIPPLY3, RNF212B, RTKN2, S100A14, SAMD11, SBK2, SBK3, SCARA3, SCARA5, SCD, SCNN1A, SCUBE1, SERPINA5, SFTPA1, SFTPA2, SGK2, SH2D6, SHF, SHISA2, SIGLEC10, SKIDA1, SLC12A8, SLC13A5, SLC16A4, SLC7A3, SLC7A4, SLPI, SLURP1, SMIM1, SMOC1, SMPDL3B, SMTNL2, SNED1, SPC24, SPC25, SPDYE16, SPNS3, SREBF1, SSBP2, SSUH2, ST3GAL5, STAC2, STK32A, SULT1A2, TBL1Y, TCF15, TCP10L, TGM4, TIAM2, TJP3, TMEM132E, TMEM37, TMEM45B, TNS3, TNS4, TPD52L1, TRABD2B, TRIM29, TSPAN15, UGT3A2, UNC5CL, UPK3B, USH1G, UTF1, VAT1L, VENTX, VWA5A, VWDE, WDR93, WEE2, XAF1, XKR5, YPEL1

Column: 13046_2023_2889_MOESM2_ESM.xlsx-Downregulated_in_Both_MB24_MB52-ensgid
Caption: Only 5**3**  Additional file 2: Supplementary Table 3. Differentially expressed genes after CBL0137 treatment in MB52 and MB24 mesothelioma cell lines by RNA seq
Genes (313): ABCG1, ABO, ACAN, ACKR5, ADAM32, ADAMTS14, ADAMTS15, ADGRA1, ADGRD1, ADRA2B, AMY2B, ANKRD35, APOLD1, AR, ARHGAP28, ARK2C, ASCL5, ATAD3C, BACH2, BCL3, BDKRB2, BEND5, BHMT, BIRC7, BMF, BUB1B, C10orf143, C11orf71, C17orf113, C1GALT1C1L, C1QL1, C6orf141, CA11, CACNA1I, CACNG6, CALHM3, CARMIL3, CCDC102B, CCDC152, CCDC187, CCDC190, CCDC194, CCDC74B, CCKBR, CCL25, CCL28, CCM2L, CCN5, CCNA2, CD226, CD247, CDC25C, CDC50B, CDH17, CDH22, CDHR2, CDHR4, CDON, CEACAM6, CEBPD, CEP70, CERS3, CHAD, CHP2, CHRDL1, CHRDL2, CLCNKB, CLEC2L, CLEC3B, CLEC4F, CLSTN2, CLUL1, COCH, COL23A1, COL8A2, COLEC12, COX6B2, CPA1, CPA4, CPZ, CRHR1, CYP26A1, CYP26C1, CYP4F12, CYP4F22, DDIT4, DDO, DEGS2, DEPDC1B, DIO2, DLGAP5, DLX3, DMGDH, DNAJB13, ECRG4, EDIL3, EDN2, EMID1, EPHA10, ESRP1, ESYT3, EXD1, FADS2, FAM194C, FBN3, FGF18, FGF8, FKBP7, FLT3, FOLR1, FOXN1, FOXO6, FOXS1, GFRA3, GJA4, GJB2, GLB1L2, GLI1, GLP1R, GNMT, GOLGA6L7, GOLGA8T, GPC6, GPR20, GRID2IP, GRIK4, GUCA1B, H1-1, H1-5, H2AC13, H2AC16, H2AC4, H2BC10, H2BC13, H2BC3, H2BC4, H2BC7, H3C10, H3C11, H3C12, H4C1, HAPLN1, HK3, HMX2, HOGA1, HPSE, HRH2, HTR1D, HTR3A, HTR6, IDH1, IL20RB, INHBE, ITGB8, IZUMO1, KCNH1, KCNK5, KCNQ4, KCNT1, KCNT2, KEL, KIF15, KIF20A, KLF9, KLHDC7B, KLHL4, KLK1, KLK13, KLK5, KRT16, KRT5, LARGE2, LCK, LCN2, LIPI, LOC400499, LPCAT2, LRRN4CL, LY6D, MDH1B, MEST, MGAM2, MILR1, MLXIPL, MOXD1, MT1F, MXD3, NCOA7, NMU, NNMT, NOD2, NPC1L1, NPSR1, NPTX2, NR1I2, NRTN, NTN5, NUPR1, NXPH2, OIT3, OLFML2A, OPN3, OPN4, OTOF, OVOL2, OXT, P2RX6, PABPC5, PAPPA2, PATE1, PATE2, PAX7, PBX1, PDE9A, PDGFRL, PELI2, PIEZO2, PIF1, PIGZ, PIM1, PKIB, PLAC9, PLGLB1, PLXDC2, PPL, PRKN, PRSS16, PRSS38, PSRC1, PTGIS, PTGS1, PTN, PVALEF, RARRES2, RASAL1, RASGEF1C, RASGRP2, RDM1, RGS6, RHCG, RIPPLY3, RNF212B, RTKN2, S100A14, SAMD11, SBK2, SBK3, SCARA3, SCARA5, SCD, SCNN1A, SCUBE1, SERPINA5, SFTPA1, SFTPA2, SGK2, SH2D6, SHF, SHISA2, SIGLEC10, SKIDA1, SLC12A8, SLC13A5, SLC16A4, SLC7A3, SLC7A4, SLPI, SLURP1, SMIM1, SMOC1, SMPDL3B, SMTNL2, SNED1, SPC24, SPC25, SPDYE16, SPNS3, SREBF1, SSBP2, SSUH2, ST3GAL5, STAC2, STK32A, SULT1A2, TBL1Y, TCF15, TCP10L, TGM4, TIAM2, TJP3, TMEM132E, TMEM37, TMEM45B, TNS3, TNS4, TPD52L1, TRABD2B, TRIM29, TSPAN15, UGT3A2, UNC5CL, UPK3B, USH1G, UTF1, VAT1L, VENTX, VWA5A, VWDE, WDR93, WEE2, XAF1, XKR5, YPEL1

Column: 13046_2023_2889_MOESM2_ESM.xlsx-Upregulated_in_Both_MB24_MB52-Unnamed_0; 13046_2023_2889_MOESM2_ESM.xlsx-Upregulated_in_Both_MB24_MB52-genesymbol; 13046_2023_2889_MOESM2_ESM.xlsx-Upregulated_in_Both_MB24_MB52-ensgid; 13046_2023_2889_MOESM2_ESM.xlsx-Upregulated_in_Both_MB24_MB52-symbol
Caption: Only 5**3**  Additional file 2: Supplementary Table 3. Differentially expressed genes after CBL0137 treatment in MB52 and MB24 mesothelioma cell lines by RNA seq
Genes (215): ABCC9, ABL2, ACER2, ACTA2, ADAMTS1, ADRB2, AFAP1L1, AGTR1, AK5, ANTXR2, AOX1, APRT, ARHGAP22, ATP6V0A4, BAX, BMP2, BMPER, BTBD10, BTG2, C11orf87, CAVIN2, CCDC85B, CCN1, CD274, CD44, CDKN1A, CHST2, CLMP, CMBL, CNTN5, COBLL1, COL13A1, CPEB2, CPEB4, CPED1, CSMD3, CYFIP2, DCLK1, DDIT4L, DKK1, DSC3, DSCAM, DUSP1, DUSP5, DUSP6, DYRK3, E2F7, EDA2R, EFNB1, EHD1, EIF5A2, ELFN1, ELFN2, EPHB1, ESM1, ESR1, F3, FAS, FCMR, FDXR, FGF1, FGF5, FLNC, FN1, FNDC9, FOSL1, FOXC2, FOXD1, FOXL1, FZD8, G0S2, GABBR2, GADD45A, GATA3, GLTP, GPR4, GSDMC, HAS2, HDAC9, HMGA2, HSPA4L, HSPA6, IL11, INHBA, INKA2, INSYN2B, ITGA6, JUN, KBTBD8, KCNJ2, KCNJ8, KCNK2, KCNQ5, KCTD8, KITLG, KLHL21, KLHL9, KRTAP1-5, KRTAP2-3, KRTAP4-12, LAMB3, LAMC2, LCE1F, LPAR1, MAFF, MAPKBP1, MARCHF4, MAST4, MC5R, MDM2, MLC1, MYO10, NAV3, NBPF9, NEFL, NETO1, NGF, NHERF2, NLRP3, NR3C2, NRK, NTN1, NTRK2, NTSR1, ODC1, OPCML, PCDH9, PDCD1LG2, PDE4DIP, PEAR1, PHLDA1, PHLDA2, PHLDA3, PI15, PIDD1, PLAUR, PLCB4, PLCL2, PLK3, PLXNA4, PNP, POU2F2, PPIF, PPP1R15A, PRDM8, PRR9, PRSS3, PSG7, PSTPIP2, PTPRR, PTPRZ1, PTX3, RAB3B, RANGAP1, RGMB, RGS4, RND3, RNF182, ROBO4, RRAS2, S1PR1, SAA1, SAMD3, SEMA6A, SEMA7A, SERPINB7, SERPINB8, SERPINE1, SERTAD1, SH2D2A, SH2D5, SH3RF1, SH3TC2, SLC20A1, SLC28A3, SLC35E4, SLC9A1, SMTN, SMURF2, SPATA18, SPHK1, SPRY2, SPRY4, SRGAP1, SSR3, STEAP1, SULT1B1, SYNE1, TBX2, TBX3, TGFA, TGFBR2, THBD, TIGAR, TLR4, TMEM158, TMEM200A, TNFAIP3, TNFRSF10A, TNFRSF10B, TNFRSF10D, TNFRSF11B, TRHDE, TRIAP1, TSPAN5, UBASH3B, UCN2, ULBP2, VEGFC, VIM, VSTM1, WNT5B, WNT7A, ZMAT3, ZNF804A
